Paper: PMC8557022
Gene lists read by software from the paper's tables and supplementary files (Rummagene). Names were converted to human gene symbols, whatever the organism studied; row order is not kept.

Column: 12863_2021_Article_993.nxml--Brain_area
Caption: survival, cell proliferation and/or differentiation, cell death, immune and inflammatory response and apoptosis (Table **3**)  Transcription factors (TFs) and targeted differentially expressed genes (DEGs) shared between the five brain areasHLA-DPB1HLA-DQA1HLA-DRACD44EGR1ABCC3HMGA1EGR1HES1RUNX3(Runt-related transcription factor 3)HBBComponent of the sequence-specific heterotrimeric transcription factor (NF-Y) which specifically recognizes a 5′-CCAAT-3′ box motif found in the promoters of its target genes; NF-Y can function as both an activator and a repressor, depending on its interacting cofactors.EGR1(Early growth response protein 1)REST(RE1-silencing transcription factor)STAT3(Signal transducer and activator of transcription 3)YY1(Transcriptional repressor protein YY1)
Genes (45): AKT1 AP1S1 ASAH1 CACNA2D4 CALM1 DLG2 DLG4 ELN ENTPD2 EPRS1 F2 FAIM2 FBLN1 GPSM2 GRIN1 HERC5 IL17RD JUN LYN MLXIPL MUC4 NFE2 NPY5R NR0B2 PDE4D PDK4 PPP1R9B PRKAA2 RAB13 RABEP1 RASGRF2 RHOD RHOJ RNASE2 RPL28 RPL6 SCARB2 SCG5 SERPINA1 SLC2A13 TACR3 UBE2D1 VTI1B WWOX YES1

Column: 12863_2021_Article_993.nxml--Targeted_DEG
Genes (8): ABCC3 CD44 EGR1 HBB HLA-DPB1 HLA-DQA1 HLA-DRA HMGA1
